Paper: PMC5673265
Gene lists read by software from the paper's tables and supplementary files (Rummagene). Names were converted to human gene symbols, whatever the organism studied; row order is not kept.

Column: v1.xml-Table_1-Gene
Genes (6): CYP2C19 CYP2C9 CYP3A5 HLA-B SLCO1B1 TPMT
